Gene lists read by software from the paper's tables and supplementary files (Rummagene). Names were converted to human gene symbols, whatever the organism studied; row order is not kept.

Genes (5): CDSN, COPE, ERMAP, QPCT, REST
Column: main.nxml--Variables
Caption: Stress Scale, the Eating Disorder Examination Questionnaire and the Brief COPE are presented in **Table 1**  Pearson product moment correlations, means and standard deviationsPSSRESTECSCWCDEBCOPE

Paper: PMC6005805
